Source: Rummagene, which extracts columns of genes from supplementary tables. Genes are given as human symbols even where the study used another organism, and not in the table's order.

Genes (8): PPM1B, STK38, PLEC, CCDC6, FLNA, CEBPB, EIF4B, CEBPD
Column: v1.xml-Table_1-PROTEIN_ID

Paper: PMC7561279
